Gene lists read by software from the paper's tables and supplementary files (Rummagene). Names were converted to human gene symbols, whatever the organism studied; row order is not kept.

Genes (8): ALCAM, CD14, CD19, CD34, CD44, NT5E, PTPRC, THY1
Column: 13287_2025_Article_4329.nxml-Table_1-Surface_Marker

Paper: PMC12020118
